Paper: PMC8237302
Gene lists read by software from the paper's tables and supplementary files (Rummagene). Names were converted to human gene symbols, whatever the organism studied; row order is not kept.

Column: mmc6.xlsx-Reactions-Unnamed_5
Genes (70): AKR1A1 MIOX ASPG PNP ISYNA1 SGMS1 CEPT1 GATM SHMT1 RPIA SGPL1 PSAT1 GAMT CDIPT PHGDH GART GPI PHOSPHO1 MTHFR PLD2 PGLS KDSR MGLL ASL TALDO1 DDC PAH ITPA PTDSS1 SRM KHK XYLB CTH MTHFD1 TYR SORD CBS GPD1 CROT PKLR PSPH RPE G6PD PFAS GMPS PPAT MTR TPI1 ATIC PTDSS2 GOT1 PCBD1 SMPD2 PCYT2 SDS BCAT1 ASNS MTAP TPO PKM PGD ODC1 DERA CAD PGM2 TH SLC25A20 SULT1A3 CRAT ASS1
